Paper: PMC4613712
Gene lists read by software from the paper's tables and supplementary files (Rummagene). Names were converted to human gene symbols, whatever the organism studied; row order is not kept.

Column: bsr035e225.nxml--Target_antigen
Caption: of ADCs. Currently approved ADCs and those in advanced clinical development are listed in **Table 1**  ADCs in the market and in late clinical development [185]Abbreviations: DLBCL, diffuse large B-cell lymphoma; NaPi2b, sodium-dependent phosphate transport protein 2B; SPDB, disulfide N-succinimidyl 4-(2pyridyldithio)butyrate; SPP, N-succinimidyl 4-(2-pyridyldithio)pentanoateCD33CD30HER2CD22CD79bNaPi2bGlycoprotein NMBCD19CD56CD138PSMACEA (also known as CD66e)Guanylyl cyclase CEGFRCD74
Genes (11): CD19, CD22, CD33, CD74, EGFR, ERBB2, FOLH1, NCAM1, SDC1, SLC34A2, TNFRSF8
